Paper: PMC4364658 (part 1 of 2)
Gene lists read by software from the paper's tables and supplementary files (Rummagene). Names were converted to human gene symbols, whatever the organism studied; row order is not kept.

Column: 12920_2015_82_MOESM4_ESM.xlsx-mir-191-Gene
Genes (1610): PRKAR2B ALS2CL TOMM20 DERL1 DYNC2LI1 MACO1 SIK2 XYLT1 CCDC6 ADAT2 ZNF561 CSGALNACT2 ZDHHC3 CYTH2 UNC45B BRINP3 ELOVL5 TMEM250 RSU1 PLEKHG2 GET4 PRELID3A GOLGA1 PLD2 CDK14 MED1 TUSC1 GRK3 ADCY3 MAPK8IP1 MYNN CREBL2 PAX8 TMEM50B IRAK3 USP6NL RNF122 PRRX1 MATCAP2 GTPBP4 NDE1 GABRA4 GPM6B TNF CMPK2 TRAM2 UBLCP1 ZNF275 BEX3 RHOA DYNC1LI2 MKLN1 ERBB4 GUCY1B1 ADM2 CTDSPL PRRC2B CES2 PRPS1 ZNF362 RAB3C ZNF554 DPP6 AHCYL2 ANKLE2 TAL1 ASXL2 ALDH1A3 TET3 EEIG1 MEF2C SYT13 MEIS2 ZFC3H1 USP31 PPP1R26 ARFIP1 EIF4G3 MS4A1 OXSR1 GLDN NME7 MAPKAP1 NSL1 MIB1 HELZ LANCL1 ZDHHC15 OSBPL11 ARMH4 CNST ZNF395 PTPN12 FOXK1 LAMC1 ZNF320 HEY1 C21orf91 IPO8 STIL ZNF624 CDK5R1 UBR7 NCAM1 SZRD1 SNX30 EDA2R FOXP1 COX8A ZXDB CRH SLC23A2 WAPL TRIB1 LBH GLOD4 RASL11B LIN54 FNIP2 EPHA5 TMEM86B CCPG1 SPATA6L ARHGEF12 DLL1 MAGEE1 USP7 GCNT2 CYP1B1 SIN3B MPZL2 CELSR3 CHST12 DSC3 QTMAN RPS6KA5 FZD5 SLC22A23 HDAC4 CCP110 DLX1 RCSD1 TPM3 NOVA1 TIMCC COL27A1 PPHLN1 M6PR LONRF2 MEAK7 UNK F11R EVI5 MAMLD1 MAGEA4 C2CD4A SHC4 STAC FAM131A RAPGEFL1 ZNF708 ATP2A2 SLC35E1 BTBD2 KCNE4 DLGAP2 PLXNA4 UBE2J1 S1PR2 PHC2 ITPR3 DCTN4 WNK2 CDKN2AIP CHST3 TMTC2 SPIN1 TRIM14 MBTD1 IFNLR1 DENND11 UBR4 IRF4 CFAP299 PCTP LDLRAD4 BDNF SMU1 EXOC6 IRS1 EIF3B ADCY9 LDB3 FIG4 WDR6 GRIN3A TRMT6 CHRNA4 KDM2A ZBTB35 SNTB2 MTARC1 SERPINE1 TMEM245 GLTP POPDC1 COL2A1 RCC2 MAGEB1 TOR1AIP1 TSC1 RFWD3 CDCA7L KIF21B ASAP1 TMEM63B PFDN4 ZC3H7B COL7A1 RAB4A PHAX TAF8 ATP6V0C CSGALNACT1 BRD3 ZKSCAN1 NSD2 TRPC5 RPE KLF13 SLC37A4 EOMES GJB6 SNX27 TRIM9 KCNE1 TET1 CH25H SKA1 LIPF ADCY1 KCNJ14 CATSPER2 COPS4 CIAO3 RGL1 CXCL11 MVB12B SHROOM2 COLGALT2 EPG5 ZFPM2 YME1L1 CTDSP1 KIF5B ADCY8 RFLNA LRRC57 IL32 VXN DDHD1 TSPAN13 DDX6 ACOT13 B4GALT1 ATCAY SGPP2 KIAA1549 SPO11 ST8SIA3 SEMA5A ASTN2 ZIC1 LPIN2 PLPP6 GRIA4 ATF7IP2 KLF6 TAF5 ZFYVE1 BTN1A1 ENOX1 SUDS3 MFSD8 AP1S3 NOTCH2 NDST2 TOB1 TOR1AIP2 BRMS1L TJP1 FBXL17 JMJD6 OCRL PPP1R9A CEP20 APLN ATP6V1C1 PABPN1 GRIA3 SRGAP1 ASCC1 RAB3IP CCNJL FOXF1 SOBP PHF6 PAQR6 DZIP1 NOL12 PDZD2 PDE4A PLEKHM1 CRK PCYT1B CCR6 FAM117B PARN SATB1 TTYH2 NPAS3 LMTK2 CAMKK1 TPR TMEM45A HSPA13 ANKRD1 GRAMD4 RIPK4 PEG10 ZBTB2 FAM181A ZXDC GIN1 AMER1 ZFP3 NLGN2 VEGFD PARVB SUV39H2 CAPN5 ENPP6 MRPS25 MPRIP FXR1 DPY19L4 TSN DNAJC10 ZNF700 PTBP1 EXOC5 BLTP3A STX2 DNAJC25 TUT7 PPP1R14C CYB561A3 TTC9 RABGEF1 SP5 KATNIP TLE1 ASAP2 ASTE1 ZNF664 PAH TMCC3 IRX4 MIPOL1 NFAT5 SLC16A2 SS18L1 EIF2S2 MFAP3 STARD7 SLC5A3 MAN2A2 ILRUN PI4KB DUSP3 MUC20 CCDC83 MAP1B CA12 ANKRD52 KRIT1 EPHA3 CRKL FIBCD1 PDGFC TXNRD1 SRSF6 MAGEL2 TP53INP1 SLCO5A1 FNBP1L ERG WDR72 FERRY3 ZFHX3 ZMAT4 ZNF527 SEC14L5 CPSF6 RNF144B SHOX2 MX1 LRCH2 PLIN4 NLRC3 POU4F2 KCNS1 RLIM CPXM2 ADPRH WBP2NL PCLO MAX SOCS3 DGKI FUT2 PSME3 CAMSAP2 PURG ADGRE3 MAPRE3 ESPNL MRPL47 TRDMT1 POLE3 FIZ1 FAM20A VAMP1 GRSF1 CACNA1E COL16A1 APMAP EPHA6 TAP2 FAM89A DNAJB14 CANX ABI2 ABR TXNDC5 PITPNM3 CNN3 ABCA1 EEIG2 GRWD1 TBC1D16 PIK3R3 SLC44A1 BCL11A HAPLN4 PRKG1 MRPL19 CGGBP1 PLA2G6 TMT1A ZBED4 ATRNL1 GLIPR2 EP300 GOSR1 CTDSP2 LEPR GGPS1 FGF12 ABHD13 SERPINE2 FBXO28 DBF4B SLA ZNF154 NUP107 RNF144A MAP4 SOX4 C19orf47 SYS1 SMARCD1 AUTS2 CRB2 SCP2 MOB3A BOK PNPO B3GNT7 ABLIM2 ENAH YPEL4 SGMS1 LY6G6C FARP1 ADAM7 PER2 BLOC1S1 ST6GAL2 CSNK1G1 LPIN3 USP37 CDK6 GLYR1 BRWD1 DPP10 TBK1 CNIH3 RDH10 CLASP2 MOSPD2 GTF2H4 HBP1 UPF2 SLC39A13 SKIDA1 RUNX3 ALDH1B1 WNT5A AKAP5 GDNF DBT RSAD1 FAM241B CELF5 TNPO3 DHCR24 CALCOCO1 EARS2 IPO9 SLC29A3 MAGEH1 BICD2 DIABLO WSCD1 DBP DESI2 FAM193A ABHD17B EFNA5 CHMP1B BCKDHB CXCL9 CER1 WDFY1 CRYZL1 SHANK3 TRIM58 FOXD3 TREML2 NKX3-1 GMEB2 RARG PCDHB9 CCDC127 MACF1 REEP3 NAV2 CCT4 ZIC5 IL21R ATP6V0D2 UPF3A BCL11B H2AX WSB1 AP1B1 VEZF1 PODN SVIL FCGR2B FOXK2 RMDN3 MORF4L2 CELF1 MBP ZNF286A KPNA1 COL4A4 DIRAS2 HEATR9 TSPYL6 TMX4 CACHD1 ENOX2 NEDD9 HCAR1 NCS1 SPATA2 SCML2 CYP46A1 WWP1 SORL1 ATP1B1 FHDC1 TMEM134 TSBP1 HOXA4 PISD MSI1 PWWP2A MTA2 SNN KCNJ15 RMND5A FCHSD2 MARK3 PFKFB3 STRIP2 SERPINB13 KANK1 YAF2 SDC1 AAK1 SRL ATP9A KCMF1 SLC6A6 ZEB1 GJC2 CACNA1H VGLL3 KHDC4 FLNB LARP4 CDK9 L3MBTL3 SEC61A1 EPB41L5 RSPH4A RAP1GDS1 MTMR12 ZNF618 AFDN TIMM21 PGS1 ALPK2 SPRED2 SSR1 PIGK DKK2 GTF3C5 SLU7 ZKSCAN7 SH3TC2 SIDT2 CRAT PERP ELAVL1 CLDN9 RC3H1 PCDHB16 DEUP1 RIC8B PITPNM2 AASDHPPT CEP120 TTLL2 AMMECR1 DOCK1 DRD1 ANO6 BRD4 PHYKPL RUBCN BMF TTC14 AIFM1 STX16 RBM15B TMEM106B PEAK1 UBE4B NECTIN1 UACA AP1G1 LAMC3 ARHGEF18 ADRB3 RBPMS2 MAST3 ANKRD17 CCN2 MRE11 MISO1 NAMPT LPP ASXL1 EHMT1 JPH1 IL2RA TRIM40 QKI ACTR1A AGPAT2 PRPH2 FBXL5 GABRB2 KCTD16 LEAP2 LRRC27 MSANTD4 LIFR LNX2 ARHGAP29 HACD4 RNF207 SFT2D3 PDE10A DLK2 FAHD1 ZNF770 ETNK1 EI24 COL5A2 PGPEP1 ANKFY1 ALDH18A1 PHF13 AMOTL2 GPD2 MDFIC TERB2 ZNF148 CCDC34 BCLAF1 WWC2 BTBD10 SOX2 ICMT ABCC4 NIPA1 FAM107B CASK E2F3 CDC50A CPSF4 AMMECR1L DNAJC16 EDF1 CSK ZCCHC24 DTX4 SLC1A4 TNFAIP2 ZC3HAV1 GLI3 GRAMD1C PSMA8 MORC3 GNL3L TIMP3 CTNND1 NRCAM DLST B4GALT6 CBLN4 PPARA GMFB PCDH20 MAPK8 C6orf89 LIMCH1 SRGAP2 LINGO2 PPP1CB PNMA8A GXYLT1 RPS6KA3 LRRC8D TCEANC2 EPN3 KAT6A DOCK4 CYP51A1 CDC40 GTF2H5 HLTF TGIF2 PRICKLE2 KSR1 EDEM1 GPRC5B ZNF26 PCSK9 NPTX2 UBE3B KCNE3 MAP3K1 BCL2L11 RPS6KA2 PPP2R2C KCTD5 IL1RAPL1 BASP1 MEIS1 PPP1R8 USF3 SAPCD2 SLC30A9 ANKMY2 TRPC1 PATL1 KIF3A KMT2E ARIH2 RNASEK METTL8 RTN2 OLFM1 ADAM9 LDLRAP1 HAND2 CSH1 CCND2 CYB5B PTGS2 ST3GAL2 PDK1 LRP6 NPNT AKAP11 CNGB3 USP13 CHMP6 TMEM33 EXOC4 FXYD6 CERS6 GZF1 IGF2BP1 CSTF3 CEP164 PROK2 RRP36 MYORG HSF4 CTTN DGKB ADO VDR LEF1 SMC5 PGAP1 SAFB RIDA ZFYVE21 CAND1 RGS7 API5 MAPK8IP2 CPLX2 RHOBTB1 SUGP1 MMP25 TNIP1 GBP1 IGFBP5 MLLT6 MRPS7 INPP4A HOXB13 PRXL2A PRPS2 TRMT2B RNF8 TMEM167A SC5D AAMP DEXI KCNK4 TIMM10B CHST15 PRKCA IL17RD ZBTB10 RIPK1 MCFD2 VEGFA SCNN1B IQCE SMAD2 ZNF490 DDIT4L TCEA2 GNA13 SAMD12 PAFAH1B1 EXOC3L1 USP4 NIPAL4 MED14 LMBR1 SETD3 TMEM229B MAFB GLIS1 PGGT1B PLEKHB2 PPARD LAMP2 TNFRSF19 FOXN2 GAP43 XPR1 FBXW2 PDGFB CAMKK2 FKTN CDK17 RXRA F13B CYP26A1 SASH1 PTGS1 NEUROD2 PHF12 PURB SFRP1 AUH NDST1 SSH2 CA13 SLC39A9 SEMA3G TIMP2 RHOBTB2 EPB41L2 EHHADH PTPRD RIMBP2 MFAP1 MESD DOCK3 BMPR2 RBFOX2 MISP GPR158 TMEM182 DNASE1L2 CBFA2T3 RPH3AL RNPS1 ZBTB34 LRRC47 TAF1C WDR48 SLC30A7 FKBP7 RUFY2 ARFGEF2 BNIP1 PATE2 WDFY3 FIGN ZNF365 CYP26B1 POFUT2 SOWAHC LCMT1 MYLIP NUDCD3 ZNF419 EPC2 GSK3B RHBDD1 NPM1 TFDP1 MPST TRAPPC10 WNT10B UBAP2 RBM33 GSK3A TLL2 LYZ UBL3 MSC NUP62CL RS1 ACADSB ZNF638 STAT5A GRIN2A PTGER2 MACROD2 MPP7 GNB1L SLC6A12 FBN2 ATP2B4 RPS6KA1 DCP1A GCG MTMR7 MFN1 NAP1L1 BCAT2 IQSEC1 WDR88 PHACTR3 DUSP7 DYRK2 PLXND1 RGS2 SLC7A1 SLC25A30 NRIP2 UNC5B NF2 ARID5B CREBBP DCAF7 ASH1L SAMD13 LPCAT1 LPCAT2 LST1 MPC2 CYLD DCBLD1 SLC2A10 DLX3 PTPRC GINS3 CCDC8 ZCCHC14 DDX24 OTUD7B ARL8B ADORA1 STK32B RNLS CNPY1 LENG8 SLC37A3 TMEM243 SLC15A4 OGFOD2 SLC12A7 KLHL3 AFF4 INKA2 KIAA0930 NPAT CHD1 KCNAB2 SLC71A1 ATG16L1 THNSL2 PHLDA2 MAPK1IP1L POU4F1 SNX6 SNX13 GNA12 RPE65 CTNND2 ZNF235 HNRNPDL ZNF839 SLC22A2 PLPP4 ATP2B1 LRTM1 HAUS6 N4BP2 TINAGL1 MFAP3L DKC1 C18orf32 CDKN2B SRSF7 FANCC ING5 ANAPC10 ERMAP TMEM70 RCAN2 LGALS8 FMR1 GABRG1 SPOCK2 VPS72 BCL2 CPEB3 HHIPL2 CXXC1 PDLIM5 HECW1 TLDC2 HOOK1 VWA8 HTR5A HLA-DOA POLR2A SCAI TIFA BAHCC1 TBC1D14 DCLK2 HR ADAM10 HDGFL3 NPTX1 DACH2 DOCK5 ZNF569 TAGLN2 ACTR3 ZFAND3 RNFT2 ZNF207 C5orf22 FAM219B FRY SACS HSPA12A HERPUD2 SLC16A9 CLSTN1 BRIX1 CFAP58 ULK2 SMARCA4 GPX5 ABCC5 AK1 TBR1 PIP4K2B MMP20 LATS2 GAS7 DFFB SLC6A4 GID4 ZMIZ1 LRRC8A CSNK1G2 PDP1 ATG9A NFIA TMOD2 GORAB RAB36 MTF1 ITPKB SYT15 CCNE1 CAPRIN1 CMIP WBP4 ZNF655 MAP4K4 PPFIA4 CCDC190 FN3K SEMA6B IL1RAP RNASE7 NUP50 CYP2U1 KSR2 USP22 ZNF71 RFX7 TULP4 ASF1A CBX7 HOXA13 RNF169 DNMT1 MICAL3 ADAMTS5 ELOVL4 STX7 CEBPB AGPAT5 NPTXR FLRT2 FAM13C FIBIN SLC12A6 PAN3 SGPP1 IPPK IER5L TNFRSF10B GNG4 ADCK1 RTN4RL1 CDK5R2 CPE ERICH3 YBX3 SPOP MAP3K2 SPTBN2 BCL2L14 CDHR1 BNC2 PTBP2 PRTFDC1 PXMP4 AMDHD1 KLHL17 CPB2 ASTN1 STARD13 ACP2 SVOP KCNK5 PANX2 USP25 RNF212 CCDC88C PLAG1 NUP155 FAN1 CRACR2A RIMS3 ZIC2 CDC42EP4 SCN9A VAPA ZC3H12B BET1L RBMS2 EFNB2 IL33R BICRAL CHID1 WDR45B RBMXL2 PRMT6 PTGER4 CLINT1 UFSP2 FAM135A IL2RB STIMATE KCNV1 RAX2 PPP1R3D ZNRF3 PSMF1 RSBN1 PTBP3 CENPV PCDH8 MYO5A ARHGAP28 THSD4 CNOT6L CDNF DICER1 AJAP1 ORC3 TFAP4 RAB11FIP4 ITM2A MYEOV FGFBP3 KLHL14 CIB1 CCNG2 COL4A1 CACNB4 ZBTB11 FHIP2A C1QTNF6 DROSHA MIEF1 CEPT1 TCTN3 POLI RELB ATP8A2 TRIM62 AGO2 CHRNA3 MAOB PPP1R2 LTN1 ZNF282 KMT2A BSN OTP SLC24A4 OLFM3 LYRM1 GLG1 NAA15 TOR1A CDK12 PGM2L1 FN3KRP ZBTB7B SLC35F1 ZNF697 TMC7 DTD2 DIXDC1 COL5A1 PHC3 SPATA18 F5 SPAG9 SOS1 BHLHE41 ADAM2 UBE3A NCBP3 TMEM127 ICAM4 PRDM16 CARD8 MYT1L ZNF503 LNPK ZNF253 KAT2B FUBP3 G6PC2 KLHL42 CSNK2A2 EPM2AIP1 NFATC1 CLEC1A OTX1 KLK11 MAF HARS1 AK3 EFR3A HEATR6 SLC38A7 ZCCHC8 PSMA2 HLCS LPIN1 NAV1 UBE2K ZBTB20 CLEC4F TMEM161B ATP6V1D ANKRD27 ZBTB47 RAB8B RSPO4 ATXN7 ARHGAP12 TSHZ1 P2RY2 CEP78 FOXP4 SH3PXD2A DCUN1D3 QSOX2 OTULIN PMP2 SPRYD7 CPNE3 NUP93 KNL1 TMEM192 SSU72 ECD ZC3H11D TEX12 ZNF169 TP53I13 ELOVL2 TDRD1 KLF12 WIZ ADNP2 SLC25A36 C1orf21 ZNF200 TOX3 UQCR11 P4HB SLC49A4 HUNK PRP4K STK35 IKZF2 DIDO1 LYPLA2 HLA-C PLAGL2 CREB3L2 MRPL58 ARL1 RNF216 VSIR ZNF445 WNT4 NXN TJAP1 EPHA8 NXPH1 TLX3 BAG5 QSER1 NT5C3A FHAD1 SFRP4 GNB5 CUL3 DCAF17 OAZ2 TAGLN3 RAB30 OSTM1 OSBPL3 WNT2B RBM17 LEPROTL1 MPDU1 PCGF3 RDH12 CACNG4 AXIN2 MYRF QDPR ONECUT2 HOXA3 ATP11B HECA TENT4A DCAF10 PDP2 SPG7 MAP10 SEC24B EPPIN CBX6 SPRING1 MLLT3 HTT CHTF8 TYW3 NCLN NTRK3 TGOLN2 PSMD9 GOLM1 PPP1R9B TTYH3 PPT2 ZHX3 RNF213 RNF139 GOLIM4 TNKS TMEM86A TMX3 TMEM47 NPLOC4 NIPBL RBMX2 ALCAM EGR1 EMX2 PRTG HOXA2 TP53I11 UBASH3B POLR1F ATP2B2 PITPNC1 SMC1A RPS20 SLC12A5 MECP2 GALNT4 TNRC6B MACROH2A1 CAMK2A MGAM SERPINA1 MGST2 TBC1D12 HYDIN ZFP41 SEMA6A MAP3K12 KLF3 RYBP HOXC6 EDA CALN1 ZNF236 DAPK1 PLOD2 ULK3 HOXB2 TTLL4 NUDT10 FAM78A TMEM41A CALM1 CFAP263 TOMM5 HBS1L CD3E NBEA RAD18 CRLF3 PLCD1 SULT4A1 CHST9 ZNF446 BEND3 CMTM4 MCM5 ACTA1 MYOM3 CREBZF ARK2N JCAD TNFRSF11B ORAI2 DIS3 HOXB9 C1orf52 SURF4 ABRAXAS2 ENC1 TMEM50A AKAP12 KMO RCBTB1 TSLIG3C SLC38A4 FAM120A HS2ST1 INPP5E OXTR SLC25A24 SPATS2 FCHO2 VANGL1 GREM2 CACTIN ZNF608 MED28 TSG101 JARID2 PHACTR2 HAPSTR1 GRM6 ZNF468 USH1G TEX261 HGSNAT UBE2L3 FNDC1 PPM1L CHP2 SEMA4B LTBP1 PAK5 NALF2 PTPN21 SLFN11 RNF150 MEGF10 PSMD13 SAP30L RIMS1 ALS2 TDRKH TAFA5 USP42 URM1 HNRNPA2B1 CD209 PRKCI FRAS1 SNX18 PANX3 TMEM38B GATAD2A TTC3 MED9 KCNJ11 FOXO1 PLCXD2 MTHFR PARP11 CD28 TOB2 CEP350 WDR75 CACNA1C CNGB1 NSUN4 SATB2 INMT UBE2R2 AK5 CCDC170 MDM4 PLXDC1 FTO CRTC1

Column: 12920_2015_82_MOESM4_ESM.xlsx-mir-451-Gene
Genes (1174): GPR55 SLC39A3 TRAM1 C9orf72 SMARCA2 PCLAF ETNK1 DUSP3 NALCN CD1D DELE1 WDR77 SATB2 GRIN2A PDHB SEC16A LYPLA2 ZMIZ2 STX4 ESR1 MAP3K4 HDHD5 USP42 GRSF1 CLNK ULK2 HSPG2 CYP27B1 ARNT2 ZNF106 PCSK5 EIF4A2 MAP3K1 HIBCH RAB3IP PRND NKRF DOCK10 MSL3 LRRC4B MLYCD SNX29 HDGFL3 CASP7 DGCR2 TMEM131L PARD3 TNFSF15 NIPA1 MAP1B NKAIN2 DGAT2 DNAJC3 SLC12A2 KLRD1 SLC35A5 ING1 CRTAP ZNF451 SCLY GPAM IL6 RRAGB HUNK SETD5 DST THAP4 SNIP1 CA10 HSPA5 ARPP19 TRIM35 CA5B PKD1 ARHGEF7 FAM76B PLAU PRICKLE2 IRX5 ELAPOR2 TSC1 MAGEB6 CREB5 DYNC1H1 ADAT2 ORAI2 MYL10 ABL2 MTMR3 CAND2 WNT5A ARPC2 NCKAP1 CNOT6L GNAO1 DRP2 ENPP1 RND3 C21orf91 PLCB1 RILPL1 BAZ2B PGAM5 SFXN4 ANGEL1 SPHK2 RMND5A POU5F2 RNF216 PSME3 RPL28 TIGAR EDAR HTRA3 RAB11FIP4 PLSCR2 MYRIP LPP ADH5 UPF3A KIF5B WDR5B SNX19 CMTM6 CXXC4 CCND1 SZRD1 ADAMTS19 KLHL7 COX10 TNFSF11 CPD VANGL1 SLC23A3 SLCO2B1 AAK1 DISC1 DLL3 KCTD18 DCAF5 ZNF189 GFPT2 STIM2 PSMB8 NECAP2 MRPL10 CCSER2 ZNF500 CCT6A ZNF423 NOVA2 RAB22A OTULINL H6PD MIEF1 ATRN NCOA6 SAMD12 PITPNM3 RHBDL3 MACROD2 SLC6A20 MSN NR5A1 SLC2A13 TRDN MIPOL1 CXCL16 PHF20 HMGB2 LRRC1 NAIF1 SEC23A TANC2 CNN2 PRDM4 SLC5A5 TFAP2C ESS2 NLRC5 TOR4A SPNS1 FGF9 OXTR PHACTR1 PLEKHG2 METTL8 NDUFAF6 PDE8A STING1 TRIM3 TSPAN14 STK35 ZIC3 TBC1D32 TRAK1 HEG1 NEDD9 NUCKS1 CBR4 MACROH2A1 CACNG7 UACA LSG1 TUBA4A PTPN21 APBB1 PHLDA1 ERP44 IFT38 EEIG2 CHST9 SEMA6A ANKMY2 PRTG TTN RFX4 LIFR PCGF3 HOXB6 PNPT1 TFCP2L1 ZNF436 SGK1 NLGN2 ANKRD13B PHF20L1 NTRK3 ERAP1 CHUK EDARADD NPTN PSPC1 ATP5PB SNX18 ATP11B SH3GLB1 SLC39A14 AFAP1 EPG5 MAU2 GORASP2 NLK SPMIP5 NANOS1 CFL2 MCMDC2 HIP1 RYBP RSPO2 CACHD1 COL14A1 SP8 PRRC2C BICRA FBXO22 SS18 TSGA13 TMED2 LIPG RIMBP2 RAP2B TGFBR1 NSMAF RPRD1A SPEF2 ALYREF TMEM143 AMMECR1L DRG2 SYNRG ZFAND3 STOX1 ARHGAP28 CDC14B RGS9BP H4C13 SLC1A4 CTLA4 SLC71A2 APPBP2 NAA35 LEPROTL1 ZBTB6 SAYSD1 CAP1 MIA2 CYB5D2 MEX3C KIF25 PRKAR2B EMSY POLDIP3 AP1G1 KLHL42 FBXO33 FGF5 MFAP3 NR5A2 LUZP2 CTNNBIP1 SEC22C DENND11 ATP11C SLC7A2 CAPN2 TCAIM SLCO5A1 DAG1 PDE4B DNAJC24 FAM9C MUC13 EIF2B1 PITX2 PCYOX1 ZC3H14 TPM3 TOX3 TET2 SYT5 HDAC4 RALGAPB UTP25 RANBP9 RPP30 LDLRAD4 ADCY7 LRP1B BCAS1 GNRHR STAT1 PLEKHS1 ZRANB2 RNF125 PNMA6A STEAP2 SLU7 SYS1 EIF2AK3 ZCCHC24 SIX2 CCDC97 EPB41L5 DLG1 CAV1 EBF3 RASGRP3 BATF FAXDC2 RPL13 SRSF10 MAGEL2 AQP2 IL6R SCAF4 RTKN2 PHOX2B TRIM31 TGM2 PLAG1 GLIS2 GPR20 USP4 GDI1 MAML1 PREPL NFIB THSD4 VAPA PITPNB C9orf40 HNRNPA1 RBM15B HNRNPH2 ZMAT1 TRAF7 ACVR2B LRRC51 PCGF5 ABCC6 SPTBN1 MSC TRIO RASD2 IKBKB KCNA4 SCARA5 CBR1 AMZ1 SPAG17 STK4 TGFA PSMG3 GALNT12 ZNF695 EZH1 MYCN UBXN4 GRIN3A DNAJC18 MRTFB BKGD SPNS2 WDFY4 CERK IFI44L FA2H PIP4P1 BAHCC1 PCDH9 PIK3IP1 THNSL1 SYNPO2L DCBLD2 KTN1 ATP4B RAB14 PPP4R3B AKR1B1 FAM91A1 CYP8B1 PTGES2 NLGN4X SH3TC2 LPIN1 WDFY2 C16orf46 GDAP1 QSOX2 KLHL28 REDIC1 UBXN7 ATXN1 N4BP3 SOS1 SLC26A2 MCF2L SLC8A1 CTNS GRPR USH2A INO80C WNT5B NUDT16 ARID4B KIF14 GDI2 NSUN7 TBC1D9B TBX18 ARSD SMNDC1 EYA1 MAN1A1 HOMER2 YTHDF3 ING3 ATF7IP2 SMARCC2 TEAD2 BNC2 BRWD1 APBA1 ARL6IP5 ADAM19 PAK2 ADAM10 ERCC2 RRP1B SPTB TMCC2 USP15 TBC1D2B PHF23 CLBA1 TRMT11 FRAT2 MITF TUBB3 ZDHHC3 SETD3 UCP3 IFT80 BCAT1 STC1 FARP1 BARD1 XPO4 PHOSPHO1 FUT3 OSR1 GATAD2A CD8B KLF8 CRABP1 ATRNL1 HELZ SCARB1 TKFC NRL PLXDC1 FBXO44 DCX SCN5A SFT2D3 POU3F1 ATF2 ZNF510 ACYP2 ZNF644 EVL SORBS2 GCC2 PLPP5 PHETA2 TNFRSF11B AKNA DBT USP37 VIPR2 BCL2L11 SOWAHA NCSTN DIPK2A CTC1 DHX15 KCNK5 TASOR2 RAVER1 SLC7A6OS ZNF184 ZNF460 MDN1 MTX3 CSE1L SLC5A3 FLI1 PDPK1 RTL6 HCFC2 TTPAL LDB2 NPEPPS SMCR8 U2SURP DNAJC27 EPC2 ADGRL3 MINDY1 SMPD3 ADAMTSL4 TMEM74B ARL3 TNPO1 C22orf23 RNF122 MOSPD2 FNTA ADARB1 NAV1 CLIP4 PRICKLE4 ZNF830 GOPC BST2 PAPLN ZNF697 INSR ANKRD46 OSTM1 DTNBP1 PRDX4 ARL4C FAM171A1 DCUN1D4 BTNL9 PPARA KIF2A L3MBTL3 TLE3 SREK1 ANKRD27 MDGA1 FBLN5 GABRB2 GPR26 WASF1 AKTIP MEF2A BPNT2 TACO1 CBLN1 AFF4 SGMS1 TMEM47 FZD8 TMEM181 SETD7 PHLPP2 FBLN7 CYYR1 FOXK1 ABHD6 EREG HOOK3 KLF11 RAB5A HSD17B12 MAP2K6 TBX19 CASP2 ATXN7L3 ZNF562 BACH2 DZIP1 TSPYL5 CYLD PTGFR TMEM131 CPLANE1 TMEM35A AP3D1 NUP98 SESN1 PDXK FLYWCH1 PHF8 SOBP RAB11A CAMK2N2 NXPE3 DNAJB9 CHIC1 ENPP2 HK2 VEGFA NFYA PHACTR2 ATN1 DGKG FNBP1 DYRK1A LRRC47 WDR47 YWHAZ SYT11 SPRED2 SLC25A25 UNC5C ARHGAP11A FOXL1 IFNLR1 SPOUT1 LRRC14 SORL1 UBA6 SEMA6B MLLT1 EMX1 MYO5B SPOCK2 DTNA SLC5A7 PPP2R3A SERPINE2 AFF1 SLC2A12 RPS6KA2 OTUD7B SIK2 MAP10 TRMT9B SEMA3D FAM149A SLC35D4 YTHDC1 UNKL MAK BEST4 SIPA1L3 CELSR1 MPRIP EPYC CDKN2B PCSK6 IL20RA PMP22 TRIM14 CEMIP MANBAL DHX33 TBC1D10A WDR33 SPARC ZNF140 OTUD3 XPO1 CDC50A POU3F2 SARS2 DESI2 GALK2 TRIM59 MKLN1 ADIPOQ TEAD1 PLXNA4 AHRR MVB12B STN1 KMT2A LTBP3 UBA1 TRAM2 ARHGEF3 DPP8 S1PR2 SURF4 FBXL12 ELAVL2 TNRC6C PNMA2 RAB2A RUBCN PCDH12 TK2 THOC2 HLX CELF2 PTPN1 FAM184A ARID1B HSPA14 CRELD2 SH2D1B ACADL NIN GNB4 JADE1 ACACA EDEM3 UBQLN1 ST8SIA4 CTRC EGLN3 SPRTN DNMBP SPC25 HDLBP PCBD2 ZNF624 CC2D2A SDC3 GIT2 MEOX2 SUPV3L1 NT5DC3 PTGR3 TCEANC2 MARK4 FBXL19 FKBP14 MINDY2 UBL3 JRK EHF CUL4A NKD1 MSS51 SLC9A8 ESM1 USP30 LITAF ACBD3 UBN1 ELAVL1 RNF213 MEGF6 MMP16 CTIF AQP4 CD34 DMAC1 PDE4D PPP1R9A NTNG2 CNR1 RUBCNL ANKRD52 TEX44 PIGA PRPF4 MALSU1 SGIP1 LMBR1 FZD5 YTHDF2 TMX1 ASTN2 ADO RPRM PAX6 ZNF462 SLC1A2 HAUS6 PGBD5 DNAJC25 ELP5 SNAP29 POFUT2 NHEJ1 DENND4C PTTG1IP ACADSB ENTPD1 MPPED2 MCCC2 IPPK GORASP1 BTBD2 SAMD4B FAM174A TTLL9 C15orf40 KBTBD12 RORA DMD DCLK1 SLITRK1 TOP2B HMGB1 WASHC5 MTCL3 SHISA5 SLC7A11 N4BP2L2 CBLN4 PAPPA ADNP2 MBP KHDRBS1 HCCS IGF1R SLCO2A1 ZBTB24 IGFBP1 KCNJ8 ZFC3H1 COL4A4 MEAK7 C14orf180 KCTD10 REEP3 TSPAN13 DPYS MYL1 CXCR2 LMO4 ARF3 ALDH3B2 HHLA2 COL5A1 GRAMD2B GPRASP3 HLA-DOA PTPRE CLEC2D CHD2 NAALADL2 ACVR2A RBM14 CLIP2 AJAP1 SSU72 TPPP UBE3A BPHL CUX2 RADIL TRDMT1 KIF1B ZNF618 MAP9 CCDC88C AP1S2 LRRN1 B4GALT6 INPP5B NOP9 SWAP70 GAL3ST3 ARF1 PGRMC1 DNAL1 PDLIM5 SUGP2 RRN3 ZNF341 TBX1 AGO1 SNAP91 KLC2 SVOP MUCL3 SCAP LDB3 TMCC1 PCDH7 ZMYND19 GASK1B ARMC5 MORF4L2 YES1 PGAP1 CCM2L CDYL MEX3D KIAA1217 GK MLX MATR3 NPM3 KLHL6 MECR CHTF8 TSPAN2 GRM1 PDZRN3 ACTR1B SLC17A9 ADRA1A LSM4 SORCS2 NPAS3 OSBPL8 IPMK KCNQ1 SRP54 SPP1 LSS CFAP74 CD47 BEND6 CLRN3 DDX3Y OTX2 GRHL1 ZNF37A CTSC MICAL3 PSMB2 NRXN3 RAB3GAP1 HAPSTR1 MOB3B RAD18 C9orf152 CDKN2D DAB2IP LDLR PSD2 TRAF5 CAVIN1 AGK ZNF75A P2RY14 TOLLIP ZNF282 KLF13 TRIP13 SLC22A7 UBE2L3 USP46 CBFA2T2 LIN7C OXCT1 VSX1 ETV5 GOLM2 MIF PWWP3B ITGAL ATF7 ANKS1A KLHL26 MLLT3 CPNE3 FSCN1 CALM1 NAMPT FMNL3 SPSB1 EDEM1 GLS RASGEF1A SMOC2 BCDIN3D EPS15 KIAA0319 TIAM1 ATP8A1 TPCN1 TET3 COQ8A TOB1 PRKCA GATAD2B UCK1 ST6GAL1 FDFT1 XRN2 ONECUT2 KIAA0513 UQCRQ TCEAL7 IKZF2 ZNF654 NYNRIN DPYSL3 USP7 SLAIN2 ST18 TNS4 ETV1 KCNE3 FCN2 MBTD1 GDNF SOX21 PRDM2 PKHD1 EPCIP ZNF398 SETBP1 TRPM6 TXLNB GON7 GPR85 SALL3 CFI BMP6 MEF2D SORCS1 MIGA2 SEC16B PRPF38A MTAP SLC18B1 SLC26A4 TCF7 RBM38 GID4 MORC3 GOSR2 LGI2 STRADA PAX2 CAPNS1 ANKS1B CEP55 TIGD7 PPARGC1A WIPF2 ZHX3 ZDHHC23 SEMA5A TLK2 SETX POLR1D IL18R1 CDC73 PRP4K C3orf18 MMD TASL SPN ESPN SCAMP4 MYO16 DACH1 SNRNP48 MYOG ZNF548 SLC36A1 CTDSP1 ZC3H18 LENG8 NUP153 ZBTB40 SLC25A22 CNGA4 SPOCK3 FGFR3 RBM4 CD244 PLD1 WIPF1 NHS ASAH1 BTBD9 CAB39 CLIP1 CCNB3 MICALL2 CREBL2 NDFIP1 PPP2R1A ARMCX3 CCNA2 KCMF1 NABP1 CYP26B1 SLC38A1 EDRF1 CREB3L2 USP40 SLC44A1 YAF2 WASHC4 NUMB CD1E GPR3 TNFRSF25 B3GNT7 CNNM4 PPP1R3A SYDE1 KIAA0408 CD59 ATG101 MBIP RABEP1 USP49 INPP5E GFI1 TBC1D1 FOXM1 SH3GL2 ANKH CD200R1 INPP4A SLC22A11 CRIP2 SLFN13 SLC16A3 RCSD1 SEC23IP EEIG1 CFL1 IL5 HIPK2 MCHR1 PARN NAA11 AEBP2 PRR12 BCCIP CXCL14 ZNF227 MYLK3 SHANK2 MED22 ADGRL2 GPR135 USP24 DEGS2 PHC3 RRAGD EMC4 NFATC1 CUX1 CACNA1C EPHB2
